Gene lists read by software from the paper's tables and supplementary files (Rummagene). Names were converted to human gene symbols, whatever the organism studied; row order is not kept.

Genes (43): CXCL8 IFIT1 IFIT2 IFIT3 IFIT5 IFNA1 IFNA16 IFNA17 IFNA2 IFNA6 IFNA7 IFNA8 IFNB1 IFNG IFNL1 IFNL2 IFNL4 IL10 IL12A IL12B IL13 IL15 IL16 IL17A IL18 IL1A IL1B IL2 IL3 IL4 IL5 IL6 IL7 IL9 IRF1 IRF9 ISG20 LTA MX1 MX2 PSMA3 PSMA6 TNF
Column: 41467_2024_50774_MOESM1_ESM.pdf-2-Target

Genes (23): BST2 CXCL10 IFIH1 IFIT1 IFIT3 IFNA1 IFNA2 IFNB1 IFNG IFNL2 IL15 IL16 IL18 IRF1 IRF9 ISG20 MX1 MX2 PSMA3 PSMA6 PSME2 RIGI TRAFD1
Column: 41467_2024_50774_MOESM1_ESM.pdf-4-Cytokine

Genes (23): BST2 GAPDH GUSB HPRT1 IFIH1 IFIT1 IFIT2 IFIT3 IFIT5 IFNB1 IFNL1 IFNL2 IFNL4 IRF1 IRF9 ISG20 MX1 MX2 PSMA3 PSMA6 PSME2 RIGI TRAFD1
Column: 41467_2024_50774_MOESM7_ESM.xlsx-Fig_1D-Unnamed_1; 41467_2024_50774_MOESM7_ESM.xlsx-Fig_1D-Unnamed_5; 41467_2024_50774_MOESM7_ESM.xlsx-Fig_1D-Unnamed_9

Genes (28): BST2 CXCL8 GAPDH IFIH1 IFIT1 IFIT2 IFIT3 IFIT5 IFNA1 IFNA2 IFNB1 IFNG IFNL1 IFNL2 IL15 IL16 IL18 IRF1 IRF9 ISG20 MX1 MX2 PSMA3 PSMA6 PSME2 RIGI TNF TRAFD1
Column: 41467_2024_50774_MOESM7_ESM.xlsx-Fig_1D-Unnamed_13; 41467_2024_50774_MOESM7_ESM.xlsx-Fig_1D-Unnamed_17; 41467_2024_50774_MOESM7_ESM.xlsx-Fig_1D-Unnamed_21

Genes (15): AICDA CD27 CD38 CD40 CD69 CD79B CD80 CD83 CD86 PRDM1 SELL TLR7 TNFRSF13B TXNIP XBP1
Column: 41467_2024_50774_MOESM7_ESM.xlsx-Fig_3-Unnamed_16

Genes (31): CXCL8 GAPDH GUSB HPRT1 IFNA1 IFNA16 IFNA17 IFNA2 IFNA6 IFNA7 IFNA8 IFNB1 IFNG IL10 IL12A IL12B IL13 IL15 IL16 IL17A IL18 IL1A IL1B IL2 IL3 IL4 IL5 IL6 IL9 LTA TNF
Column: 41467_2024_50774_MOESM7_ESM.xlsx-Table_S1-Unnamed_1; 41467_2024_50774_MOESM7_ESM.xlsx-Table_S1-Unnamed_6; 41467_2024_50774_MOESM7_ESM.xlsx-Table_S1-Unnamed_11

Genes (26): BST2 CXCL10 GAPDH IFIH1 IFIT1 IFIT3 IFNA1 IFNA2 IFNB1 IFNG IL15 IL16 IL18 IL5 IL6 IRF1 IRF9 ISG20 MX1 MX2 PSMA3 PSMA6 PSME2 RIGI TNF TRAFD1
Column: 41467_2024_50774_MOESM7_ESM.xlsx-Table_S2-Unnamed_1; 41467_2024_50774_MOESM7_ESM.xlsx-Table_S2-Unnamed_6; 41467_2024_50774_MOESM7_ESM.xlsx-Table_S2-Unnamed_11; 41467_2024_50774_MOESM7_ESM.xlsx-Table_S2-Unnamed_16; 41467_2024_50774_MOESM7_ESM.xlsx-Table_S2-Unnamed_21; and 3 more

Paper: PMC11289437
